Paper: PMC7556306
Gene lists read by software from the paper's tables and supplementary files (Rummagene). Names were converted to human gene symbols, whatever the organism studied; row order is not kept.

Column: fgene-11-575770.nxml--Cell_type
Caption: correcting the tumor purity, the immune cell type markers in PRAD were further studied. **Table 3**  Correlation analysis between PRAD and related gene markers of immune cellsCorB CellCD27CD38CD40CD80CXCR3CXCR4CXCR5CXCR6CD24NOTCH2TLR4FCRL2MS4A1CD8+ T cellsCD8BNeutrophilsCEACAM3SIGLEC5FPR1CSF3RS100A12CCR7CD59ITGAMMacrophagesCD84CD163MS4A4ATh1TBX21CD4STAT1IFNGTh2CCR4CCR8TregSTAT5BTGFB1MonocyteIL10VSIG4CSF1RFCGR2AFCER2C3AR1CD86Dendritic cellsCD1CNRP1THBDHLA-DPA1CD209NK cellsT Cell exhaustionCTLA4LAG3GZMB
Genes (49): C3AR1, CCR4, CCR7, CCR8, CD163, CD1C, CD209, CD24, CD27, CD38, CD4, CD40, CD59, CD80, CD84, CD86, CD8A, CD8B, CEACAM3, CSF1R, CSF3R, CTLA4, CXCR3, CXCR4, CXCR5, CXCR6, FCER2, FCGR2A, FCRL2, FPR1, GZMB, HLA-DPA1, IFNG, IL10, ITGAM, LAG3, MS4A1, MS4A4A, NOTCH2, NRP1, S100A12, SIGLEC5, STAT1, STAT5B, TBX21, TGFB1, THBD, TLR4, VSIG4
